Source: Rummagene, which extracts columns of genes from supplementary tables. Genes are given as human symbols even where the study used another organism, and not in the table's order.

Genes (7): RPS27, RPS28, RPS29, RPS26, HTR1E, RPS23, FAU
Column: v1.xml-Table_I-Subject_Number

Paper: PMC4208951
